Source: Rummagene, which extracts columns of genes from supplementary tables. Genes are given as human symbols even where the study used another organism, and not in the table's order.

Genes (5): FABP1 FABP3 FABP4 FABP5 RPLP0
Column: v1.xml-Table_1-Primer

Paper: PMC12312445
